Paper: PMC12221374
Source: Rummagene, which extracts columns of genes from supplementary tables. Genes are given as human symbols even where the study used another organism, and not in the table's order.

Column: mmc1.docx-1-Primer_names
Genes (7): DLAT, DLD, FDX1, LIAS, LIPT1, PDHA1, PDHB
